Paper: PMC9381297
Gene lists read by software from the paper's tables and supplementary files (Rummagene). Names were converted to human gene symbols, whatever the organism studied; row order is not kept.

Column: CDTP2022-9034996.nxml--Protein
Caption: and HCL. Detailed summaries of the hub proteins along with descriptions are given in **Table 3**  The 10 most significant hub proteinsFPR2TNFCXCL8CXCL1IL1BVEGFACYBBPTGS2ITGAXCCR5
Genes (10): TNF CXCL8 IL1B CYBB PTGS2 FPR2 CXCL1 ITGAX VEGFA CCR5
